Paper: PMC8759123
Source: Rummagene, which extracts columns of genes from supplementary tables. Genes are given as human symbols even where the study used another organism, and not in the table's order.

Column: advancesADV2021005249-suppl1.docx-1-ARID1A
Caption: Click here for additional data file
Genes (9): ATM, B2M, BCL2, BCL6, BIRC3, BRAF, BTK, CARD11, CD19

Column: advancesADV2021005249-suppl1.docx-1-CD20
Caption: Click here for additional data file
Genes (9): CD274, CD28, CD58, CD79A, CD79B, CDKN2A, CDKN2B, CIITA, CREBBP

Column: advancesADV2021005249-suppl1.docx-1-CTNNB1
Caption: Click here for additional data file
Genes (9): CXCR4, DDX3X, DNMT3A, DUSP2, EP300, EZH2, FBXW7, FOXO1, FYN

Column: advancesADV2021005249-suppl1.docx-1-GNA13
Caption: Click here for additional data file
Genes (9): H1-2, ID3, IDH2, IGLL5, IRF4, ITPKB, JAK1, JAK2, KMT2A

Column: advancesADV2021005249-suppl1.docx-1-KMT2B
Caption: Click here for additional data file
Genes (9): KMT2D, MEF2B, MFHAS1, MYC, MYD88, NOTCH1, NOTCH2, PIM1, PLCG1

Column: advancesADV2021005249-suppl1.docx-1-PLCG2
Caption: Click here for additional data file
Genes (9): PRDM1, PTEN, RELA, RHOA, SETD2, SOCS1, STAT3, STAT5B, STAT6

Column: advancesADV2021005249-suppl1.docx-1-TCF3
Caption: Click here for additional data file
Genes (8): TET2, TNFAIP3, TNFRSF14, TNFRSF1B, TP53, TRAF3, VAV1, XPO1

Column: advancesADV2021005249-suppl1.docx-2-Gene
Caption: Click here for additional data file
Genes (39): ARID1A, ATM, B2M, BIRC3, BRAF, CD274, CD28, CD58, CREBBP, CTNNB1, DNMT3A, EP300, EZH2, FBXW7, FYN, IDH2, IRF4, JAK1, KMT2A, KMT2B, KMT2D, MFHAS1, MYD88, NOTCH1, NOTCH2, PLCG1, PRDM1, PTEN, RHOA, SETD2, SOCS1, STAT3, STAT5B, TCF3, TET2, TNFAIP3, TNFRSF14, TP53, VAV1
